Paper: PMC5697450
Source: Rummagene, which extracts columns of genes from supplementary tables. Genes are given as human symbols even where the study used another organism, and not in the table's order.

Column: cmar-9-637.nxml--Unnamed_0
Caption: As shown in Tables 1 to **4**  GSE53757 dataset of RCC specimens’ (n=72) MCM correlationSpearman’srhop-valueMCM3MCM4MCM5MCM6MCM7
Genes (5): MCM3, MCM7, MCM4, MCM5, MCM6
